Paper: PMC10224947
Gene lists read by software from the paper's tables and supplementary files (Rummagene). Names were converted to human gene symbols, whatever the organism studied; row order is not kept.

Column: 41598_2023_35864_MOESM1_ESM.docx-0-gene_symbol
Caption: We combined the three datasets (GSE23**1**)  Supplementary Tables
Genes (96): ADAMDEC1 AIM2 ALDOA ATP5F1C BANK1 BCL2A1 BIRC3 CALHM6 CD48 CD52 CD69 CKS2 CLEC2B CMPK2 COMMD8 CXCL10 CXCL11 CXCL9 DCK DDX60 DDX60L ELAPOR1 EPSTI1 EVI2A FCRL2 GIMAP2 GMNN GPR18 GPR65 GZMA GZMK HERC5 HERC6 HLA-DPB1 HLA-DQA1 HLA-DRA IFI16 IFI27 IFI44 IFI44L IFI6 IFIH1 IFIT1 IFIT2 IFIT3 IFIT5 ISG15 ITGA4 KBTBD8 KMO LAMP3 LAP3 MAD2L1 MCOLN2 MINDY1 MLXIP MS4A1 MS4A4A MX1 NABP1 NDC80 NFIC NUSAP1 OAS1 OAS3 P4HB PCLAF PTPRO RAB8B RGS1 RGS13 RPL22L1 RRM2 RSAD2 RTP4 S100A8 SAMD9 SAMD9L SAMSN1 SCGB3A1 SNRPG SNX10 SRRM2 ST8SIA4 STAMBPL1 STAP1 STAT1 TFEC TMBIM6 TNFRSF17 TRAT1 TRIM22 WASF2 XAF1 ZC3H12D ZNF92
